Paper: PMC12465316
Gene lists read by software from the paper's tables and supplementary files (Rummagene). Names were converted to human gene symbols, whatever the organism studied; row order is not kept.

Column: 12950_2025_464_MOESM1_ESM.xlsx-Sheet1-chemo_cytokines
Genes (46): CALCA CCL1 CCL15 CCL17 CCL19 CCL2 CCL20 CCL22 CCL23 CCL28 CCL3 CCL4 CCL5 CXCL1 CXCL10 CXCL11 CXCL2 CXCL3 CXCL5 CXCL6 CXCL8 CXCL9 EBI3 ICOS IFNB1 IL10 IL11 IL12A IL12B IL13 IL15 IL17A IL1A IL1B IL1RN IL2 IL23A IL27 IL6 IL9 LTA LTB TFF3 TNF TNFSF10 TNFSF15

Column: 12950_2025_464_MOESM1_ESM.xlsx-Sheet1-Immunoreceptors
Genes (30): B2M BDKRB1 CCR5 CCR7 CD38 CD3G CD40 CD40LG CD48 CD83 CD86 CR2 CXCR5 F11R FCER2 FCGRT HLA-B HLA-G ICOS IL2RA NOD2 PGLYRP1 SLC3A2 TLR2 TLR9 TNFRSF1B TNFRSF4 TNFRSF9 TRB TREM1

Column: 12950_2025_464_MOESM1_ESM.xlsx-Sheet1-Cell_adhesion_molecules
Genes (11): CD209 CD44 ENG FN1 ICAM1 MADCAM1 NCAM1 SELE SELP TNC VCAM1

Column: 12950_2025_464_MOESM1_ESM.xlsx-Sheet1-Cell_surface_receptors
Genes (23): ABCA1 ABCB1 ABCB4 ABCC6 ADAM19 ADORA1 ADORA2A ADRA2B AGER BDKRB1 EGFR ERBB2 GRIN1 GRIN2A GRM2 KISS1 NPY1R OLR1 OPRD1 OPRM1 OXTR PTAFR SCNN1A

Column: 12950_2025_464_MOESM1_ESM.xlsx-Sheet1-Apoptosis_regulators
Genes (19): BAX BCL2 BCL2A1 BCL2L1 BCL2L11 BNIP3 CASP4 CD274 CFLAR CIDEA FAS FASLG IER3 PTPN13 PYCARD TIFA TRAF1 TRAF2 XIAP

Column: 12950_2025_464_MOESM1_ESM.xlsx-Sheet1-Growth_factors_ligands_and_modulators
Genes (32): ANGPT1 BDNF BLNK BMP2 BMP4 CALCB CSF1 CSF2 CSF3 EPO FGF8 FSTL3 HGF IGFBP1 IGFBP2 IL32 INHBA KITLG MDK NGF NRG1 PDGFB PENK PIGF PRL SPP1 TACR1 THBS1 THBS2 TNFSF13B VEGFC WNT10B

Column: 12950_2025_464_MOESM1_ESM.xlsx-Sheet1-Transcription_factors_and_modulators
Genes (47): AHCTF1 AR BCL3 BMI1 CDX1 CEBPD CREB3 DMP1 E2F3 ELF3 FOS GATA3 HIF1A HOXA9 IER2 IRF1 IRF2 IRF4 IRF7 JUNB KDM6B LEF1 MYB MYC NFKB1 NFKB2 NFKBIA NFKBIE NFKBIZ NLRP2 NR3C1 NR4A2 PGR REL RELB SNAI1 SOX9 SPI1 STAT5A TFEC TNFAIP3 TNIP3 TP53 TWIST1 WT1 YY1 ZNF366

Column: 12950_2025_464_MOESM1_ESM.xlsx-Sheet1-Immune_Checkpoint_Genes
Genes (12): CD274 CD276 CTLA4 HAVCR2 LAG3 LGALS9 PDCD1 PDCD1LG2 PTPN11 PTPN6 TIGIT VSIR

Column: 12950_2025_464_MOESM2_ESM.xlsx-Gene_Set-Unnamed_0
Genes (139): ADORA3 AEBP1 AIF1 ANGPT1 ANKRD22 ANXA1 ANXA2 APBB1IP APLNR APOBEC3F AQP4 ARL11 ARRDC4 B3GNT5 BAG3 BIN2 BTK C10orf105 C1QA C1QB C1QC C1R C3 C4A C4B CAPG CAPS CARD9 CASP1 CD300A CD33 CD37 CD44 CD74 CD84 CD86 CD99 CHI3L2 CLEC18B CLIC1 CMTM3 COLEC12 CSF1R CYBB CYP21A2 DHRS9 DLEC1 DOCK2 DOCK8 EBI3 EFEMP1 EMP3 ENTREP1 EPCIP EVC2 EVI2B FAM181A FCGR1A FGD2 GAL3ST4 GALNT15 GFAP GLIS3 HCK HCLS1 HLA-DMB HLA-DRA HPGDS HVCN1 IGDCC4 IKZF1 IL18 IL21R IRF5 ITGB2 ITGB4 LAIR1 LAPTM5 LAT2 LCTL LILRA1 LILRB1 LPAR4 LPAR5 LRRC25 LST1 LY86 MATN2 MILR1 MYO1F NCKAP1L NUPR1 P2RY6 PALLD PHKG1 PHYHD1 PIK3R5 PLAAT4 PLCD1 PLEKHA4 PLP2 PTAFR PTPN6 PYCARD RAB13 RASAL3 RFX4 RGS10 RHBDF2 RNASE2 RNASE3 RNASE6 RPE65 S100A10 S100Z SAMSN1 SASH3 SERPINA3 SERPING1 SIGLEC10 SIGLEC8 SIRPB2 SLC7A7 SOWAHD SPARC STK31 TAGLN2 TBXAS1 TIPE2 TLR2 TMEM156 TNC TNFSF14 TREM2 TYROBP VIM WDFY4 WDR49 WWTR1

Column: 12950_2025_464_MOESM2_ESM.xlsx-Diseases-Unnamed_8
Genes (43): AEBP1 ANGPT1 ARL11 BAG3 BTK C1R C3 C4A C4B CARD9 CSF1R CYBB CYP21A2 DLEC1 DOCK2 DOCK8 EFEMP1 EVC2 GFAP GLIS3 HLA-DRA IKZF1 IL21R IRF5 ITGB2 ITGB4 LPAR4 LY86 PALLD PHKG1 PIK3R5 PLCD1 RHBDF2 RPE65 SERPING1 SLC7A7 SPARC TBXAS1 TLR2 TNC TREM2 VIM WWTR1

Column: 12950_2025_464_MOESM3_ESM.xlsx-Gene_Set-Unnamed_0
Genes (269): ABCA13 ABI3BP ACP5 ADAMTS14 ADAMTSL4 AEBP1 AKNAD1 ALDH3B1 ANG ANGPTL7 ANKRD22 ANKUB1 ANXA1 ANXA13 ANXA2 APOBEC3C APOBEC3F ARHGEF35 ARHGEF5 ASIP ATF3 C1QA C1QB C1QC C1R C1S C1orf162 C2 C3 C4A C4B C5AR1 C6 CAPS CARD6 CCDC197 CCL18 CCL4 CD163 CD2 CD24 CD300LF CD36 CD3E CD44 CD48 CD68 CD69 CD74 CD99 CDCA7 CDKN1A CDSN CELSR1 CFAP144 CFAP300 CFAP77 CFB CFI CHI3L2 CIMAP1B CIMAP3 CLEC18C CLEC2B CLEC4E CLEC5A CLEC7A CLIC1 CMKLR2 CMTM3 COL1A1 COL1A2 COL8A1 CPVL CRYBA1 CRYGS CSRP2 CSTA CTSH CTSS CUBN CXCL9 CXCR4 CXCR6 CYP19A1 CYP21A2 CYP4F12 DDIT4L DENND2D DLEC1 DNAAF3 DPEP1 EBI3 ECM2 EDA2R EFEMP1 EMILIN2 EMP3 EN1 EOMES EPCIP ESPNL FAM20A FAM216B FCGBP FCGR2A FCGR2B FLVCR2 FNDC1 FOLR1 FOLR3 FOXJ1 FPR3 FRZB FXYD5 GABRE GALNT10 GALNT5 GAPT GBP2 GDF15 GEM GPNMB GPR183 GPR65 GPR82 GPX8 GSC GYPC GZMA GZMK HKDC1 HLA-C HLA-DMA HLA-DMB HLA-DOA HLA-DPA1 HLA-DPB1 HLA-DQA1 HLA-DRA HLA-DRB1 HLA-DRB5 HLA-G HMOX1 HMX2 HMX3 HORMAD2 HOXB2 HOXB7 HPD HPSE HS3ST3A1 HSPA6 IFI30 IL18 IL1R1 IL2RA IL2RB IQGAP2 IRF6 IRX1 ITGB4 ITIH1 JAML KCNE4 LAMP3 LCTL LGALS3 LGALS3BP LHCGR LIF LIPG LOXL1 LRRC25 LRRC8E LYZ MARCO MATN2 MDK MLPH MMP14 MMP19 MMP2 MMRN1 MOCOS MS4A4A MS4A6A MS4A7 MSR1 MTMR11 MUC1 MYOF NPC2 NR0B1 NR5A2 NTN1 NUP62CL NUPR1 OSM OTX2 P2RY2 P2RY8 P4HA3 PDCD1LG2 PDLIM4 PHYHD1 PITX1 PLAAT4 PLBD1 PLEKHA4 PLIN2 PLP2 PPP1R1C PROCR PTPN7 PYGL RAB27A RASEF RBM47 RENBP RGS1 RHOD RNASE2 RNASE4 RNASE6 RORC S100A10 S100A2 SCGB1D2 SERINC2 SERPINA3 SERPINA5 SERPING1 SFRP4 SIGLEC1 SIGLEC14 SIRPB2 SIX3 SLC10A6 SLC11A1 SLC16A5 SLC47A2 SLC4A11 SPARC SPOCD1 SRPX2 ST6GALNAC2 STAB1 SULT1C2 TBX2 TGM5 TIMP1 TLR2 TLR8 TMEM37 TNC TNFRSF10C TNFRSF10D TNFRSF12A TNFSF14 TRPM8 TYMP UBD VCAM1 VENTX VIM VSIG4 WDR38 WEE1

Column: 12950_2025_464_MOESM3_ESM.xlsx-Diseases-Unnamed_8
Genes (88): ACP5 ADAMTSL4 AEBP1 ANG ASIP C1S C2 C3 C4A C4B C6 CD36 CD3E CDCA7 CDKN1A CDSN CELSR1 CFAP300 CFB CFI CLEC7A COL1A1 COL1A2 CRYBA1 CRYGS CSTA CUBN CXCR4 CYP19A1 CYP21A2 DLEC1 DNAAF3 EDA2R EFEMP1 EOMES FAM20A FCGR2A FLVCR2 FOLR1 FOXJ1 FRZB GPNMB GSC GYPC HLA-C HLA-DPB1 HLA-DQA1 HLA-DRA HLA-DRB1 HLA-G HMOX1 HPD HSPA6 IL2RA IL2RB IRF6 ITGB4 LHCGR LOXL1 LYZ MLPH MMP14 MMP19 MMP2 MOCOS MSR1 MUC1 NPC2 NR0B1 NTN1 OTX2 PDLIM4 PITX1 PYGL RAB27A RORC SERPING1 SFRP4 SIX3 SLC11A1 SLC4A11 SPARC SRPX2 TBX2 TLR2 TNC TYMP VIM
